Paper: PMC5406034
Gene lists read by software from the paper's tables and supplementary files (Rummagene). Names were converted to human gene symbols, whatever the organism studied; row order is not kept.

Column: pone.0176460.s003.xlsx-Surface_Markers_-_Healthy-Unnamed_0
Caption: The data of surface marker expression on healthy human subjects’ monocyte subsets.(XLSX)  Click here for additional data file
Genes (7): CD163, CD274, CD47, CD80, CX3CR1, PDCD1LG2, SELL

Column: pone.0176460.s005.xlsx-Classical_DC_markers-Unnamed_0; pone.0176460.s005.xlsx-Intermediate_DC_markers-Unnamed_0; pone.0176460.s005.xlsx-Non-Classical_DC_markers-Unnamed_0
Caption: The data of surface marker expression on healthy human subjects’ monocyte subsets upon induction to monocyte derived-dendritic cell differentiation.(XLSX)  Click here for additional data file
Genes (7): CD14, CD209, CD40, CD80, CD83, CD86, ICAM1

Column: pone.0176460.s009.xlsx-Sheet1-Unnamed_1
Caption: The data of surface marker expression on healthy human subjects’ monocyte subsets upon induction to monocyte derived-dendritic cell differentiation.(XLSX)  Click here for additional data file
Genes (9): CD14, CD163, CD209, CD40, CD80, CD83, CD86, MRC1, TFRC
